Paper: PMC13277785
Gene lists read by software from the paper's tables and supplementary files (Rummagene). Names were converted to human gene symbols, whatever the organism studied; row order is not kept.

Column: v1.xml-Table_2-A
Genes (5): SCN8A, SCN1A, SCN3A, SCN1B, SCN2A
